Source: Rummagene, which extracts columns of genes from supplementary tables. Genes are given as human symbols even where the study used another organism, and not in the table's order.

Genes (7): SP3 SP4 SP2 SP6 SP1 SP7 SP5
Column: 42003_2024_6951_MOESM2_ESM.pdf-0-Heavy

Paper: PMC11445456
